Paper: PMC12885896
Gene lists read by software from the paper's tables and supplementary files (Rummagene). Names were converted to human gene symbols, whatever the organism studied; row order is not kept.

Column: tcr-15-01-29-supplementary.pdf-0-Gene
Genes (16): ALOX15B FABP7 PSME1 ECHDC2 APOD UBE2L6 ACSL5 SUCLA2 ALDH2 ACSL1 SLC27A2 HSPH1 DRD2 ALDH3A1 CNR1 MAP2K6
